Source: Rummagene, which extracts columns of genes from supplementary tables. Genes are given as human symbols even where the study used another organism, and not in the table's order.

Genes (15): CCR2 PTPRC IGF1 CD36 CCR5 JAK2 SPP1 CXCR2 CSF1R EGF CCL2 CD40LG VWF MMP1 COL1A1
Column: Table1.docx-5-name

Paper: PMC11879837
